Source: Rummagene, which extracts columns of genes from supplementary tables. Genes are given as human symbols even where the study used another organism, and not in the table's order.

Genes (1052): A2M, ABCA1, ABCA10, ABCA9, ABCC5, ABHD3, ABL1, ABO, ACER2, ACKR1, ACO1, ACTL7B, ACTR3B, ACVRL1, ADAM19, ADAM20, ADAMTS20, ADAP1, ADCY3, ADGRB3, ADGRL3, ADGRV1, ADH4, ADRA1B, ADRA2A, AGAP6, AGBL3, AGMO, AGO4, AGTR1, AGXT, AHR, AJAP1, AKAP13, AKAP9, AKR1C4, ALDH18A1, ALDH1A2, ALG10, ALKAL1, ALMS1, ALX1, AMER2, AMZ1, ANGPT1, ANK2, ANK3, ANKDD1B, ANKFN1, ANKIB1, ANKRD30A, ANKRD30B, ANKRD30BL, ANKRD44, ANKRD55, ANO10, AOPEP, AP1AR, AP4E1, APMAP, APPL1, AQP8, AQP9, ARAP2, ARHGAP11A, ARHGAP15, ARHGAP42, ARHGEF3, ARID1B, ARL6IP1, ARMH4, ARPP21, ARSB, ARSI, ART3, ASAP2, ASB3, ASB4, ATE1, ATG7, ATIC, ATM, ATOH1, ATP10B, ATP1B1, ATP5F1B, ATP8B1, ATRNL1, AUTS2, B3GALT5, B3GLCT, B4GALNT3, BACH2, BAGE, BAGE3, BBS9, BCAS3, BCHE, BCL6, BCO2, BDNF, BHMT2, BKGD, BMAL1, BMPR1B, BNIP3L, BRINP3, BRSK2, BTBD3, BZW1, C10orf88, C11orf87, C12orf56, C1GALT1, C1GALT1C1L, C1QTNF3, C1orf21, C4orf33, C5orf34, C5orf46, C8orf34, C8orf48, CA8, CAB39, CACHD1, CACNA1B, CACNA2D3, CACUL1, CAMK4, CAPN13, CARMIL1, CAST, CATSPERB, CAV2, CBLB, CBLN4, CCBE1, CCDC141, CCDC148, CCDC152, CCDC34, CCDC62, CCKBR, CCL19, CCL4L1, CCR4, CCT8L2, CD247, CD28, CD302, CD38, CD46, CD83, CD86, CD96, CDC7, CDH11, CDH2, CDH8, CDH9, CDKL2, CENPC, CEP120, CEP20, CEP85, CFAP144, CFAP20DC, CFAP418, CFAP45, CFAP92, CGGBP1, CHN1, CHORDC1, CHRM2, CHST10, CIMIP1, CLEC18C, CLEC2D, CLGN, CLNK, CLTCL1, CMC1, CMYA5, CNBD2, CNGB3, CNTNAP5, COA1, COBLL1, COL11A1, COL16A1, COL24A1, COL27A1, COP1, CORO2B, COX18, COX7C, CPAMD8, CPNE8, CPO, CPVL, CRACDL, CREBBP, CREG2, CRLS1, CSMD1, CSMD3, CSNK1G1, CSPP1, CSRNP1, CTAGE1, CTNNA1, CTNNA2, CTSC, CTSG, CWC22, CWF19L2, CWH43, CXXC4, CYRIA, DAB1, DAB2, DACH1, DACT1, DBNDD1, DCAF4L1, DCDC1, DDX10, DDX11, DDX18, DDX60, DEFA5, DEFB109B, DENND1B, DEPDC1, DERA, DEUP1, DGCR6, DGKB, DHRS2, DHRS7B, DHX32, DIO3, DKK1, DLAT, DLEC1, DLG2, DLGAP1, DLL1, DMP1, DMPK, DMRTA1, DMXL2, DNAAF11, DNAAF19, DNAH5, DNAH6, DNAJB5, DNAJC3, DOC2B, DOCK9, DOK5, DORIP1, DOT1L, DPP10, DSCAM, DSE, DST, DTNA, DTNB, DTNBP1, DYRK2, E2F3, E2F7, E2F8, EBF1, EDN1, EDNRA, EGLN3, EGR2, EHBP1, EHF, EI24, EIF3H, EIF3M, ELAPOR2, ELFN1, ELK3, EMB, ENPP6, EPB41, EPB41L1, EPB41L2, EPB41L3, EPG5, EPHA3, EPHA4, EPHB3, EPN2, EPS8, ERCC6L2, ERICH6B, ERMN, ETNK1, ETS1, ETS2, ETV1, ETV6, EVA1A, EXOC4, EXT2, EXTL3, F5, FAH, FAM111A, FAM153A, FAM174A, FAM76B, FAM90A10, FARS2, FAT3, FBL, FBP2, FBXL4, FBXO16, FCGR2A, FERMT1, FERRY3, FGD3, FGF7, FGFBP1, FHOD3, FLACC1, FLNB, FLRT2, FMN1, FMO4, FNDC3A, FNDC9, FOCAD, FOXA2, FOXD4L5, FOXL1, FRAS1, FRG1, FRMD3, FRY, FSCB, FSHR, FSTL1, FSTL4, FSTL5, FTO, G2E3, GABRG1, GADD45G, GALNT13, GALNT7, GALR1, GARIN5A, GATA3, GBA3, GBE1, GCSAM, GFI1, GFRAL, GIMD1, GJA8, GJB5, GJC2, GLCCI1, GLIS3, GLRA3, GLRX2, GLUD1, GMFB, GMNN, GNA14, GNGT1, GOLGA6L22, GOLGA8F, GOLGA8G, GOLGA8O, GOLIM4, GOPC, GPAM, GPHN, GPR151, GPR156, GPR158, GPR15LG, GPR39, GPR52, GPR68, GPR88, GPRIN2, GRAMD2B, GRAP, GRAPL, GREB1, GRIA1, GSK3B, GSTA3, GTPBP4, GTSF1, H3-5, H3C14, H4C5, HAAO, HACE1, HACL2, HECA, HECTD2, HECW1, HECW2, HEG1, HEMGN, HIC1, HINT1, HIVEP2, HMGA2, HMGCR, HNRNPA3, HNRNPD, HOOK3, HORMAD2, HPSE, HPSE2, HS3ST4, HSD17B12, HSD17B13, HSPB1, HTR1B, HTR7, HYCC1, ICOS, ID4, IFNGR1, IFT57, IGDCC4, IGSF11, IKZF1, IL18R1, IL20RB, IL23R, IL33, IMMP2L, INPP5A, INSIG2, INSRR, INTU, INVS, IQCJ, IRS2, ITGA6, ITLN2, IZUMO3, JAK2, JAKMIP2, JPH3, JRKL, KARS1, KATNBL1, KCND3, KCNF1, KCNG2, KCNH5, KCNIP4, KCNJ12, KCNJ2, KCNN3, KCNU1, KCTD12, KDM4B, KDM4C, KDM4D, KHDRBS2, KHDRBS3, KIAA0753, KIAA1549L, KIAA1614, KICS2, KIF16B, KIF26A, KIF2A, KIF5B, KIF6, KIRREL3, KIT, KITLG, KLF12, KLF7, KLF9, KLHL11, KLHL2, KNDC1, KPNA3, KSR2, LAMA2, LAMB4, LARP1B, LBH, LDB2, LDLRAD3, LDLRAD4, LEPR, LGR6, LHFPL2, LHFPL3, LIN9, LMBRD1, LMF1, LMNTD1, LNPK, LONRF2, LPA, LPAR6, LPCAT2, LPP, LRATD1, LRFN2, LRFN5, LRP12, LRP2, LRRC3B, LRRC49, LRRC8D, LRRN1, LRRTM3, LRTM1, LSM3, LSMEM1, LUZP2, MACROD2, MAFB, MAGI3, MAML3, MAN1A1, MANEA, MANF, MAP2K3, MAP9, MAPK4, MAPKAPK2, MARCHF10, MARCHF11, MARF1, MARS2, MATCAP2, MBNL2, MCCC2, MCTP2, MCUB, MDGA1, MDGA2, ME1, MECOM, MED13L, MED28, MEGF8, MEMO1, MET, MGAM, MGAT5, MGMT, MICAL3, MIER2, MINDY3, MITF, MLF1, MLLT1, MMADHC, MMP16, MPP3, MRGPRE, MRGPRX3, MRPL15, MRPL30, MRTFA, MS4A13, MS4A5, MS4A6E, MT1HL1, MTERF1, MTSS1, MUSK, MYO10, MYO16, MYO1D, MYO5C, MYOM2, MYT1L, N4BP2, NAALADL2, NACC2, NAF1, NAPG, NAT10, NAV2, NBPF1, NBPF10, NBPF14, NBPF15, NBPF8, NCALD, NCKAP5, NCOA7, NDUFB4, NEBL, NEDD4, NEK11, NELL1, NELL2, NETO1, NFIA, NIBAN1, NKX3-1, NMNAT3, NMUR2, NOCT, NOD1, NOVA1, NOX3, NPIPB3, NPIPB5, NR4A3, NR5A2, NRBP2, NRG3, NRP1, NRXN1, NRXN3, NSL1, NTF3, NTNG1, NUDT2, NUF2, NUMB, NUTM2G, NXN, NYAP2, OCA2, OLFML2B, OR11H12, OR11H2, OR2B6, OR2T2, OR2Z1, OR4C46, OR6C74, OR9K2, ORC4, ORC5, OSBPL3, OTOGL, OTOR, OXR1, P4HA2, PACRG, PAK1, PAM, PARK7, PAX1, PAX6, PCCA, PCCB, PCDH10, PCDH18, PCDH9, PCLO, PCMT1, PDE11A, PDE3A, PDE4DIP, PDGFRA, PDK4, PEDS1-UBE2V1, PEX2, PGAP1, PGPEP1L, PGR, PHC3, PHLPP1, PI15, PIAS4, PID1, PIEZO2, PIK3C3, PIK3CB, PIK3R1, PITPNM1, PJA2, PKP4, PLA2G3, PLA2G4A, PLAAT1, PLCB1, PLEKHA5, PLEKHA7, PLPP1, PLPPR1, PLPPR4, PLXNA1, PLXNA2, PMAIP1, PMCH, PNPLA1, POLE4, POLR2J2, POT1, POTEA, POTEC, POTEE, POTEG, POTEH, POTEM, POU3F2, POU4F2, POU5F1B, PPIA, PPIAL4F, PPME1, PPP1R12B, PPP1R14C, PPP1R15B, PPP1R1C, PPP1R3A, PPP2R5E, PPP3CA, PRCP, PRDM5, PRKACB, PRKACG, PRKAR1B, PRKCE, PRKG1, PRMT2IP, PRMT8, PRND, PROKR2, PROM2, PROP1, PRPF18, PRR15, PRR18, PRRC2C, PRSS35, PRSS50, PRSS54, PSG2, PSMA5, PSTPIP1, PTGER4, PTGR3, PTPDC1, PTPN1, QTMAN, RAB11FIP1, RAB11FIP3, RAB11FIP5, RAB3GAP1, RAB3IP, RAB4A, RAB6D, RABGAP1L, RAD23B, RAG1, RALGAPA2, RALGAPB, RALY, RALYL, RANBP17, RAP1GAP, RAP2A, RAP2B, RAPGEF2, RAPH1, RASEF, RASGEF1B, RASSF10, RAVER2, RBFOX1, RBMS1, RCN1, RCOR3, RDM1, RETNLB, RFPL4B, RFTN2, RFX3, RFX4, RFX7, RGMB, RGPD1, RGS1, RGS3, RGS7, RHOA, RHOBTB1, RHPN1, RIMS2, RIPPLY2, RNASE11, RNF103, RNF19B, RNF215, RNF217, RNGTT, ROBO2, ROCK1, RORA, RP1, RPH3A, RPL23, RPS24, RPS6KA2, RSL24D1, RSPH3, SAMD12, SAMD5, SCAPER, SCEL, SCG5, SCHIP1, SCN8A, SDC1, SDK1, SEC16B, SELENOF, SEM1, SEMA4F, SEPTIN7, SERF1A, SESN3, SETMAR, SFSWAP, SFT2D3, SGIP1, SGK1, SH2B3, SH2D4B, SH3BGR, SH3TC2, SH3YL1, SHISAL2B, SHOX2, SIM1, SIX2, SLC10A7, SLC15A2, SLC15A4, SLC16A10, SLC17A6, SLC22A1, SLC22A16, SLC25A4, SLC26A7, SLC2A5, SLC36A4, SLC38A6, SLC39A8, SLC44A1, SLC5A7, SLC7A1, SLC8A1, SLC9A2, SLC9D1, SLCO4C1, SMAD2, SMCO3, SMIM30, SMN2, SMYD3, SNAPC1, SNX18, SNX29, SNX30, SORCS1, SORCS3, SOSTDC1, SP3, SPAAR, SPARCL1, SPHKAP, SPOCK1, SPOCK3, SPRY2, SPTLC3, SPTY2D1, SSBP2, ST6GAL1, ST6GAL2, ST8SIA3, STAC, STAG1, STAMBP, STAT3, STC2, STEAP1B, STIM1, STIM2, STMN4, SUCLA2, SUV39H2, SYBU, SYN3, SYT13, TAB2, TAC1, TAFA2, TAGAP, TARS3, TBC1D22A, TBC1D3, TBC1D31, TBC1D32, TBC1D5, TBC1D9B, TBCEL, TBX15, TBX3, TBXAS1, TCF20, TCF4, TENM2, TENM4, TENT4B, TERF1, TESMIN, TET2, TET3, TFCP2L1, TFDP2, TFEC, TFPI2, TFRC, TG, THBS1, THSD4, TIGIT, TIMM23, TLCD5, TLE4, TLL1, TM2D3, TMA16, TMCC1, TMEM108, TMEM116, TMEM117, TMEM121, TMEM135, TMEM163, TMEM178B, TMEM207, TMEM215, TMEM39A, TMEM45B, TMEM50A, TMEM9B, TMTC2, TNFSF15, TNFSF9, TOMM6, TOX, TP53TG3D, TPST1, TPTE, TRABD2B, TRAK2, TRIB2, TRIM32, TRIM77, TRIO, TRPC3, TRPC7, TRPS1, TSHZ1, TSKU, TSN, TSPAN5, TSPYL6, TTC17, TTC28, TTL, TUBA3E, TUT7, TWIST2, TXK, TXNIP, TZMP1, UBE2E2, UBE2E3, UBE2V2, UBE3A, UCK2, ULK4, UNC5C, UQCRC2, URI1, USP18, USP43, VAV3, VCAN, VGLL2, VIM, VIPR2, VPS28, VPS53, VRK1, VRK2, VWA8, VWC2, WDR47, WDTC1, WEE1, WIF1, WWC1, WWP1, XIRP2, XPNPEP1, XYLB, XYLT1, ZBTB20, ZC3H12C, ZCCHC3, ZEB2, ZFP2, ZFP64, ZFP90, ZHX3, ZNF117, ZNF217, ZNF365, ZNF385B, ZNF385D, ZNF429, ZNF461, ZNF536, ZNF595, ZNF596, ZNF608, ZNF670, ZNF728, ZNF74, ZNF777, ZNF808, ZNF875, ZNHIT6, ZSCAN31, ZSCAN5A, ZSWIM5, ZYG11A
Column: CAS-115-3426-s006.xlsx-Table_S4-Unnamed_1

Paper: PMC11447983
